Source: Rummagene, which extracts columns of genes from supplementary tables. Genes are given as human symbols even where the study used another organism, and not in the table's order.

Genes (7): C3, C7, C5, C9, C2, C4A, C6
Column: 12575_2024_239_MOESM1_ESM.docx-1-Soft_and_Hard_Mucin_vs_Control

Genes (6): C5, C3, C4A, C2, C7, C6
Column: 12575_2024_239_MOESM1_ESM.docx-2-Low_grade_and_High_grade_SM_vs_Control

Genes (75): FGA, C6, C2, SERPINF2, ACTG1, ATRN, C5, F2, SERPIND1, ALB, AFM, SERPINC1, LUM, APOA1, TF, C1QA, PZP, FGB, ORM2, KNG1, HBA1, CFH, APOH, PON1, FCGBP, LTF, CFB, AHSG, AMBP, APCS, IGLL5, C1R, FN1, SERPINA3, SERPINA4, ITIH4, PGLYRP2, ITIH1, HRG, GPLD1, APOB, PLTP, MUC2, PRSS1, MUC5AC, C3, KLKB1, C4B, AGT, SERPINA6, HBB, PROS1, SERPING1, CEACAM5, A2M, CP, FGG, C4A, F12, ORM1, ITIH3, SERPINA7, A1BG, HP, CFHR1, ITIH2, C1QB, AZGP1, C1QC, MPO, HPX, C9, VTN, PLG, SERPINA1
Column: 12575_2024_239_MOESM2_ESM.xlsx-HiTrap_Con_A_4B_column-Gene

Paper: PMC11094946
